Paper: PMC11785530
Source: Rummagene, which extracts columns of genes from supplementary tables. Genes are given as human symbols even where the study used another organism, and not in the table's order.

Column: 41590_2024_2044_MOESM5_ESM.csv--CFAP77
Genes (335): FBXO3, PEPD, CORO1A, MCM6, ZC3H18, CD81, SUOX, BCAT2, TCIRG1, XRCC6, PLCL1, YIF1B, ABCD3, CD6, TK1, CTSD, KCNQ5, ENO3, ENO1, LAP3, ABHD8, MAZ, ARFIP2, NCALD, NUP85, SNRPA, SLC35A4, MKI67, SUMO3, CHSY1, ADSL, HMGN2, NRM, TET3, KCTD20, PLBD2, METAP1, PRKAB1, PARN, ARRDC1, TRABD, VPS16, BCKDK, AHCY, RTCA, DPY19L1, PIK3R4, GTF2H2, CNP, SLC52A3, AP1S1, TMEM129, CYB561A3, EPN1, FASTKD4, CDC14A, MIDN, PHTF2, XPNPEP1, NAA60, TICAM1, FMNL3, FILIP1, EXPH5, CD7, ABCD1, BAK1, MYO10, RUVBL1, RRM1, SLC33A1, TBC1D5, JADE2, TAF5L, ZBTB32, RETREG2, ZDHHC13, LPCAT4, PTCD2, PNO1, TMPRSS6, ADAM8, NFKB2, UNG, NACC1, SLC16A3, CNN2, KEAP1, MBTPS1, POLD2, PDLIM2, CDCA4, GINS2, SHMT2, TSEN54, ISYNA1, SLC52A2, HDAC9, VSIR, ERMP1, TIPIN, DCAF1, TMEM109, KLHL28, ABCB9, PDHA1, ZDHHC8, LAG3, ITPK1, MCM7, ATP6V0A2, ATOSB, CRTAM, TMEM229B, STMN1, PLXNC1, IL3RA, CTNNBL1, DAPK3, PELO, IPO4, ESYT1, UPF1, PWWP3A, VASP, ITGB7, GART, SEC22B, PPAT, AP3B1, C1QA, COPS3, MCM3, DSCAM, MCM2, NONO, TBC1D20, MAN2B2, SMPD2, GALNT18, DENND2D, MTA1, BTBD19, TANGO2, CDK4, ASNSD1, SLC29A1, VARS1, TWF2, ASPSCR1, PMS1, HMGA1, FLOT2, GANAB, TMEM209, ADGRG1, JAK3, ENTPD1, DPP9, CSK, FDPS, TXNDC5, MSTO1, MMD, DDX19B, CORO1B, EEF2, CHAF1A, IPO5, TAP2, CAT, ARMH3, CAPN2, ATIC, UTP15, CYBC1, SLC10A7, CHST11, VPS37C, EPAS1, GLCCI1, FGFR2, DERA, CCT8, NARS2, ARSB, C2CD3, RNF41, BAG6, CPT1A, ANKRD52, KATNB1, DDX28, MCM4, CS, PENK, ATCAY, ST14, COASY, SLC37A4, PTBP1, ADAM19, SIT1, NVL, WDR1, PSMD3, CTBP1, FASTK, TTPAL, MINAR1, WDR55, RPS6KA4, STIMATE, ABCD4, ATAD1, RBCK1, TDP1, DBNL, ZDHHC16, SLCO3A1, TMC8, CTDSP1, NELFA, CCNB2, STAT5A, HIRA, TKT, ENDOD1, FAAP100, CLN6, CENPB, MCM5, CDK5, NAA10, SNX4, NSUN2, SGTA, PRPF19, NAA40, ACTB, STXBP5, THEM6, ANKRD13A, WDR5, VMA22, TFDP1, LRWD1, IL12RB1, KLRC3, RFWD3, DUS3L, ARID5A, SRXN1, PKM, TARS2, BTBD2, POLR3B, EIF3D, PAPSS1, HUS1, FCER1G, SYTL1, LRRC57, INO80C, OGFR, AXIN1, AKT1, HERPUD1, BSPRY, MYO1G, HADH, SLC68A1, LYSMD4, TAP1, SEMA4A, IL2RB, GDPD5, INTS11, ALDH18A1, GDE1, TRIM28, NDRG1, PRKACA, TRAP1, FBXO33, DGKZ, TRIM25, RBM45, PGRMC2, RPN2, LGALS3BP, CRTC2, SFXN1, NR2C2, ATP2B2, ASB6, PTCH1, INTS14, ATP1A1, ATRNL1, ST6GALNAC4, CLASRP, NDUFS1, API5, UCP2, HTATIP2, PHGDH, RPS18, SLC28A2, CALHM2, SASH3, PCBP4, NELFCD, MAVS, RNASEH2B, G6PC3, MED16, APEX1, NEFH, DNMT1, ARHGAP9, SMARCA4, CD74, SNX25, DDHD1, STING1, FCHO1, GOLPH3L, NAA80, GPS1, SLC35H1, IFI30, DPP3, AFM, NXN

Column: 41590_2024_2044_MOESM6_ESM.csv--ABCD1
Genes (96): TET3, WDR1, PKM, TRAP1, CD6, HIRA, SLC52A2, ZBTB32, BTBD19, MIDN, CHST11, DAPK3, IL2RB, CORO1A, IPO5, PRKACA, PTCH1, TWF2, SNX25, CRTC2, STING1, VARS1, ATAD1, EPAS1, MCM3, CCT8, ENTPD1, FMNL3, CD74, CD7, TICAM1, TRIM25, BAG6, TXNDC5, HERPUD1, CAPN2, CENPB, FCER1G, CSK, CLASRP, DENND2D, TCIRG1, EPN1, PRPF19, VASP, GANAB, JADE2, AP1S1, TAP2, ARID5A, TMC8, AKT1, ANKRD52, FCHO1, NFKB2, TRABD, OGFR, TFDP1, MYO1G, SASH3, LAP3, JAK3, BTBD2, CHSY1, MTA1, RPS6KA4, ATP1A1, DBNL, EEF2, PTBP1, IFI30, MCM5, C1QA, UPF1, CD81, CORO1B, STMN1, SLC16A3, NAA10, TAP1, ATIC, TRIM28, MAZ, AHCY, ENO1, PSMD3, IPO4, STAT5A, NSUN2, NACC1, POLD2, MCM4, ZDHHC8, COASY, SEMA4A, ADAM8
